Paper: PMC3892099
Source: Rummagene, which extracts columns of genes from supplementary tables. Genes are given as human symbols even where the study used another organism, and not in the table's order.

Column: 1756-9966-33-3.pdf-20-siRNA
Genes (6): ATF4, DDIT3, CASP8, PARP1, CASP9, CASP3

Column: 1756-9966-33-3.pdf-20-PTL_M
Genes (6): CASP3, DDIT3, CASP9, TNFRSF10B, CASP8, PMAIP1
